Paper: PMC7214415
Gene lists read by software from the paper's tables and supplementary files (Rummagene). Names were converted to human gene symbols, whatever the organism studied; row order is not kept.

Column: 41419_2020_2531_MOESM11_ESM.xlsx-工作表1-Unnamed_3
Caption: Table. S3
Genes (115): MAPK1 FAT1 MLH3 NOTCH2 PIK3R2 NOTCH3 BRAF FGFR4 KMT2A TGFBR1 JAK3 CSMD3 BRD3 ERBB3 GNAS ESR1 MAP3K1 NOTCH4 IL7R EPHA5 MITF PIK3CA MAP2K1 APC CDH23 DYSF RARA ERBB4 PIP4K2C BRINP3 POM121L12 GKN2 NAV3 PMS1 IRS2 ROBO3 FBXW7 OR4C6 ALK TP53 MSH6 SYK BCL2 PAX8 EPHA3 FGFR3 PDK1 MTOR HPS3 SRC XPC XPO1 KRAS BRD2 FCGR3A RNF43 TMPRSS2 ERG CBL SMARCA4 ITGA9 TSC2 PYHIN1 ATM CDKN2A EGFR ABCC11 TLL1 COL5A2 BAP1 TFDP1 HCLS1 RHOA IDH2 SMO ETV5 ABCB1 MYC HECW1 NCF2 FAT4 DDR2 TERT PALB2 PIK3R1 EXT1 AXL PTPRD PDGFRB RUNX1 PTEN ERBB2 NTRK3 KMT2C ATR IGF1R VEGFA BRCA1 CAMTA1 CDH1 DDB1 RB1 AURKB RPS6KA1 FLT1 CNGB3 MPL SLC26A3 SERPINB4 MED12 ADAMTS20 ACIN1 STAT1 MLH1 PMS2

Column: 41419_2020_2531_MOESM9_ESM.xlsx-工作表1-Supplementary_Table_1_Gene_list
Caption: Table. S1
Genes (104): MYH9 CYRIB CNGB3 CDH24 LSMEM1 KCNQ2 COL14A1 FGFR2 STK11IP SYK PIK3CB CCDC17 TIMP3 OVCH1 HNF4A DNAH10 VSIG4 RET TTN ABCA10 ZFC3H1 BSG FLT1 SCN7A ALG5 SH2D3A NBPF1 MLPH LRRFIP2 PCNT ANKRD36B SLC38A5 MSH2 TGDS PDRG1 GALNT13 PTEN EPHA2 WSCD2 TAF1B MCL1 ADAMTSL1 FAT1 FAH RNF215 CELA2B CRYBG3 RUNDC3A BRD3 ATR LCT PTPRM GRIK2 ABL1 CRACDL JAK1 NOTCH3 SPTA1 EFCAB7 ARFGAP1 KLK1 ASXL2 USP34 GNPTAB PRKCD ADGRL3 MTTP NLGN3 NTM CARS2 PSMC6 ZNF614 POLDIP2 MAP3K1 ELAVL3 SMTN CCNE1 SETD1B ELP1 OCA2 UBE4B ATXN7L2 RASEF FRMD4A TRIO TBX22 ACSM5 SLC17A6 ITFG2 MROH2B CYP2A13 ROCK1 CDKN2B TNS3 HDAC1 DGKK ETNK2 DPP4 TMEM247 PKD1L2 PPEF1 MDN1 COL6A5 FLOT2

Column: 41419_2020_2531_MOESM9_ESM.xlsx-工作表1-Unnamed_1
Caption: Table. S1
Genes (103): FAM114A2 SLC43A1 CGN SNTG1 EPHA3 ETV6 GALNT14 CCT3 ANO2 CYP3A4 CNKSR2 TRIP11 GOLGA4 KIF13A FLT3LG NLRC3 PTPN11 FLT3 MSH3 COL16A1 BAX DRGX KDM4A CSMD1 NUDCD2 ELL3 SH3BGR CDH26 NBPF10 ARFRP1 STK31 TJP3 ROS1 TBX3 P4HB PCNX2 ALK MUC5B ABCA8 TAF6 TGM2 BRINP3 ITGA8 KMT2B IKBKE PEX6 BTNL3 SCN9A AURKA MYL5 SETD2 COL6A6 HECTD4 FGFR3 USP39 ADD2 ACSS3 ZNF687 RBM6 PRKDC PYHIN1 TP53BP1 FRMPD2 HDAC4 ZFR WAS MICU3 OBI1 SRRT MAP4K1 BRD4 LCTL MED23 PSTPIP1 HOMER2 TMEM80 TUBA3C WWP2 LRBA CD274 DHCR24 GOLM2 ABL2 PPFIBP2 TMPRSS2 POLE FBXW7 MORC1 LRSAM1 MDM2 JAK2 SPOUT1 PIK3R1 UCHL3 ATAD2B CHEK1 SLC17A8 PKHD1 NOTCH4 ALX4 RUNX1 DNAH5 GUCY1A1

Column: 41419_2020_2531_MOESM9_ESM.xlsx-工作表1-Unnamed_2
Caption: Table. S1
Genes (105): AP1B1 AMOT IL11RA JAK3 MEFV POLR2J ZMYM4 TARBP1 OR2T4 PKLR LRP1B RYR2 GFRAL BTRC AURKB TPCN1 ARHGAP35 COL19A1 SORCS3 ABCB7 RBMX PTBP3 COL26A1 FCGR2A SSBP3 RPS6KB1 MSH6 ZNF705B TUBGCP4 TOP1 DHDDS CYP4A11 SDK2 SH3PXD2A STX3 AKT1 SLC45A1 C9orf43 PIK3R2 KMT2C FLT4 COL9A1 CHEK2 ATG9B KIF1B PABPC4 NRAS RPL22 FAM86B1 CASP8 FMN2 MUS81 DUOX1 GPAT2 USP45 EFNA5 FAM131B HECW1 TCF20 LTBP1 CHD3 NCF2 PCSK5 EXOC4 BBS9 BTK CDH1 PPIL2 WASL PRKX ACTL6B CNOT3 EPHA5 SLC25A1 BCL2L11 HPS3 NLRP4 TGM5 FRMPD4 GUCY2C KDM6A MORN1 ITGA9 PGAP1 CSMD3 TERT KIF5B XBP1 QRICH2 DNAH9 MAPKAPK3 MDM4 NUP205 TMEM87A RAF1 LETM1 AGMAT HGF CCT6B MYL6 TRMT112 UCK2 TLE1 CDK11A SF1

Column: 41419_2020_2531_MOESM9_ESM.xlsx-工作表1-Unnamed_3
Caption: Table. S1
Genes (105): USP48 ERBB2 CDK12 LUC7L2 FCGR2B TMTC4 COL1A1 TBC1D1 SHISA4 UGT8 CSN3 TP53 ZNF705G FMNL3 COPA CRKL CASP8AP2 TLL1 BCR MET AGTPBP1 PRRX1 PHACTR3 TCF4 GPATCH2 ARHGAP40 KEAP1 SSH2 CD1E SLC25A30 BCAS1 TUBGCP5 ENPP2 IL13RA2 ZNF143 SF3B1 PCYT1A CYTH4 EMSY ATP10B WDR44 MAPRE3 CACNA1A ANK2 GIGYF1 CHD4 DYSF CDK13 METTL14 MRPL1 XPO4 AKT2 AXL MYLK2 ABCC8 NTRK1 KDR CNOT4 LARGE2 PTCD3 FSD2 SPAG16 RCC1 FAM135B RPL36A HECW2 ADAM23 POLR3B KRT2 SMARCA4 TIGAR TPH2 RARA NCKAP1 HPS4 EIF1AX KIF26B EXOC5 MYB DNAJC11 TMPRSS2 FOXA1 LGALS13 PMS1 SULT1A4 TRPC5 PPP1R17 DHX9 ITIH1 PACS2 SLC4A10 MED12 FAN1 HRAS RYR3 RAB1B PLAC8 THBS2 AP1G2 SEC14L4 OR4A15 MTOR NUP210 NMI LRP2

Column: 41419_2020_2531_MOESM9_ESM.xlsx-工作表1-Unnamed_4
Caption: Table. S1
Genes (102): NOP2 TMX3 SLC4A4 FCGR3A NUTM1 DNAJC9 SEC24B DZANK1 MYBPC2 KIFAP3 REC8 VAV1 MET FNDC4 CACNA1D SUPT5H DCLK2 TMEM94 COPG1 PRSS1 COL25A1 CNTN1 RPS5 TSC1 C19orf38 FAM13C ADAM33 CDK14 SAFB2 THEM5 TRUB1 DIAPH1 PLCB4 ARHGEF1 GINS4 AKT3 KIT MYC ITLN2 CSNK1E ANKRD13D SPATA13 EXOC6 LUZP4 C1QA PTGES3L-AARSD1 NCOR1 SF3B6 FOXL2 IL1RAPL1 PMS2 SLC26A3 KRT9 NTRK1 LRP4 CDK4 MYO3A AP3B1 TPMT IDH1 ATP10D CFAP44 AHCTF1 METTL5 ULK3 BAP1 ZNF350 MAST1 HSPA12B FANCC ENTPD6 CD300LF BRAF XPO5 OR4C6 RAB3GAP2 NTRK3 ERBB3 RB1 TMC2 ADGRG5 TBC1D21 FSHR ZNF711 CSF1R POLR3GL ABCF2 SMARCB1 EIF2B5 CHD6 MRPL24 PDCD6 TYK2 HID1 PHF20L1 CASQ2 LILRB3 PAEP BCAS2 PPP4R4 HAAO SI

Column: 41419_2020_2531_MOESM9_ESM.xlsx-工作表1-Unnamed_5
Caption: Table. S1
Genes (102): BRD3 CHI3L1 APAF1 CACNA1E NTRK3 NOS1 ZNF804B ACE IL27RA REG1B ZNF385A PQBP1 ADGRA3 PLCZ1 CDK18 LILRB4 MYD88 H3C2 NCOR2 BCL2 IDH2 FGFR1 EXOC7 CD5L VEZF1 RAB6A GIPR HSPD1 DCST1 UMOD ALK EPB41L2 PTGS2 FNIP2 SLC5A1 AGO2 CDK6 TSGA10 CTNNB1 SLC2A2 CARMIL3 FUBP1 RUBCN ST18 MYOM1 AK5 GAB2 KIFC1 MYCBP2 DNTTIP1 ERBB4 SF3B3 PAGE1 CNTN4 SEH1L ARHGEF7 NWD1 CPA1 TPTE MRPS18B TYRP1 ZAP70 DKC1 TCP11 TMED8 COL4A5 KRAS FASTK C1S MBIP WDR62 RET TSC2 ECHDC1 POLRMT TBC1D3 RPS6KA1 ATP12A SMO PHYH HAP1 MITF FIRRM PDE1C CATSPER2 BLOC1S1 THOC1 SUPT6H CSPP1 PRKAA1 ADAMTS12 TNFAIP6 KRTAP5-5 MAEL MGAM OR5L2 SPART PRUNE1 ITM2A SIDT2 PALB2 SAG

Column: 41419_2020_2531_MOESM9_ESM.xlsx-工作表1-Unnamed_6
Caption: Table. S1
Genes (103): HAUS5 PDGFRA BMPR1B CDK19 CNTN5 ST6GALNAC1 APC MICALL1 BMAL1 PLEC RHEB AKR1B10 TEK TBC1D5 NF1 OR6F1 RAC2 SYCP2L SLC30A5 BRAF HLA-DRB1 CFAP251 MYH15 SRC ANKRD27 EIF3E FAM177B U2AF1 GKN2 DDR1 NACAD COL4A6 PDE2A PREB CD9 GATA3 ZNF414 TSKS CTCF RPTOR CISD3 PI4KB EDN1 ACER2 EPB41L4B RELN HACD3 LRRC2 MSI1 MLH1 THSD7A POM121L12 APLP2 CDK8 HYDIN ATP2C1 KIAA0319 IMPG1 EXTL3 SLC6A5 MAP2K1 SELP CBFB PRKN ITPKB SGCZ UNC13A KIR2DL3 MBTPS2 SPINT1 FATE1 DDB1 CPSF3 TNFSF4 FGFR2 LIPN C1orf35 ERCC1 BRD4 FUNDC1 NEK5 SAGE1 ADGRD1 CBL DLST VILL PSMB1 IGF1R ADAMTS16 KTN1 SLC38A12 DOCK11 ZSWIM8 CADM2 NXF1 SIK3 FOLH1 TSLIG1 MAGI1 TRIM33 PSG2 VEGFA NOS2

Column: 41419_2020_2531_MOESM9_ESM.xlsx-工作表1-Unnamed_7
Caption: Table. S1
Genes (99): KIR3DL3 TRIM51 SIM1 SLC35B2 PREX2 STAT1 MTA2 DDX24 MAP2K2 ADAMTS19 AR IL7R TNN AKR1C1 L3MBTL1 CDKN1A GNA11 DMD U2AF2 ANKRD28 RALBP1 ZNF512B MID1 TESC PSG5 SPPL2A EYA4 NF2 PDGFRB SAMD8 NOL4L VIT GLB1L3 NELL1 SEMA6A SYNE1 HLA-DRB5 EIF3I PARP4 CTIF VHL STAG2 TBL1X EPHB1 RERE ZC3H13 NRXN1 BRF1 RHOA DDR2 PTPN13 PDE4DIP POTEG EEF1A1 ACOT11 PSMB5 LMAN1L ADGRD2 GAB3 TMEM131L CNTNAP3B ATP6V0A2 FGFR3 SLC8A1 FBN2 BRCA1 CPSF6 CLCN7 OSBPL10 DOCK3 TMEM120B SGIP1 PIP4K2C INHBA HAUS6 THSD7B ARPC4-TTLL3 ERG CBX4 IBSP LRRC7 ITPR1 COL5A1 FOXJ2 MLH3 TSPAN12 CAMKK1 APMAP MCF2L2 MAN2A1 CDS1 CCND1 RPUSD4 MYH2 PLK2 NARF EGFR UNC13D WDR72

Column: 41419_2020_2531_MOESM9_ESM.xlsx-工作表1-Unnamed_8
Caption: Table. S1
Genes (100): FRG1 COL5A2 EFCAB5 TRIM58 WDTC1 KASH5 ATP8B2 KIAA1191 OBP2A SCN10A HCN1 APPL2 RAPGEF2 CEACAM20 STAT3 LRRC72 PRKACA CD99 ZC3H7B UNC5D PDIA5 COP1 GLYR1 IFT172 LMBR1L BRCA2 STAT4 INPP5J DNMT3A MCOLN2 MAPK1 ADAMTS20 PTPRA FDCSP TSR2 DDX3X MYH4 EIF4ENIF1 RAF1 SPPL3 PSIP1 NFE2L2 NOTCH1 DOT1L RICTOR TBP MPL OTOA DMXL1 KLHL1 NAT10 PDK1 PTCH1 FAM3A HMCN1 MTM1 CTNNA2 TMEM132D INPP4B CNTNAP5 ERG ESR1 F8 SIM2 GPS2 CCND2 SYNE2 UBASH3A GNAQ MAP2 GABRD CDKN1B TIMD4 PIP5K1C LARP1 TEX35 XPO1 EPS8L3 FGFR4 SLC35B4 BRSK2 PCK2 PPA1 MIER2 CAPRIN1 ACP3 SGK1 ALDH1A3 RREB1 ARAF PLOD3 VPS13A ASH2L TNNT1 NRXN2 CRTAM KCNAB2 ZNF541 CLEC16A ANKRD30A

Column: 41419_2020_2531_MOESM9_ESM.xlsx-工作表1-Unnamed_9
Caption: Table. S1
Genes (103): FGFR1 OBP2B XRCC1 ATM RFX3 NIPBL SCN3A NAV3 WLS TRIML1 RRP7A IGSF9 UBE2Q1 CLINT1 EFCAB6 ASTN1 SPRED1 PTCH2 CCND3 ARHGAP45 TNR STK11 CYRIA CCDC159 PRKAG3 EIF4H MAPK3 PSMC4 MTR SYNJ2 CATIP CECR2 HDAC6 ESD PIWIL1 ACSL1 COL5A3 PDILT CRTAP AQP12A LPCAT4 RARA GMDS EGFR VPS33B SLCO5A1 ZDHHC11 PTPRD IRS2 LRRD1 DPP10 DEPDC4 KMT2C FLCN GRIA3 NT5C3B KLHL14 SGPL1 MAP2K4 SLC13A3 RNF43 STAT6 ATXN2 ALDH2 CDKN2A PPDPF TBX15 BRWD3 MDGA2 BRD2 NOTCH2 PLXNA1 GNAS EZH2 LCN10 USP12 SERPINA7 OTOGL FLNC ZNF563 PIK3CA COASY PCLO MYH8 RARB FRG2B CEMIP CARS1 TFDP1 CTSF ANKRD30B TTF2 DMXL2 F9 TMEM145 ADAMTS5 DRC11 SLC38A4 GAD2 TIMM44 CDH18 KCNH6 MS4A1
